Paper: PMC3962431
Gene lists read by software from the paper's tables and supplementary files (Rummagene). Names were converted to human gene symbols, whatever the organism studied; row order is not kept.

Column: pone.0092608.s011.xls-All_significant_hyps-Name
Caption: differentiation pathway(s), we employed Causal Reasoning Engine (See File S1 and Figure S5 and **Table S5**)  Associated with Figure S5.(XLS)  Click here for additional data file
Genes (87): ABCB4, ACE, ACVR1, ACVR1C, ADCYAP1, ATP7B, BMP10, BMP2, BMP4, BMP7, BMPR1A, BMPR1B, BNIP3L, CARM1, CCND1, CDK4, CDKN1A, CDKN2A, COL18A1, CREB3L4, CYP51A1, DDIT3, DICER1, DLK1, DYRK1B, E2F1, E2F2, E2F3, E2F4, EED, EFEMP2, EGR2, EP400, ERBB2, F2R, FLII, FOXO1, FOXO3, GATA3, GDF2, GLI2, GNA14, HGF, HIF1A, HMGA1, HRAS, ID1, IFNB1, IHH, IL20, INSIG1, IRGM, JAK2, MAPK14, MEIS1, MYC, MYCN, MYOD1, NCOR1, NSDHL, POR, PPP2R5C, PRKCB, PTEN, RB1, RBL1, RHOA, RHOB, RHOC, SCAP, SIRT2, SMAD3, SMARCB1, SREBF1, SREBF2, SRF, STAT2, TCF3, TFRC, TGFB1, TGFB3, TGFBR1, THAP1, TNC, WNT3A, WRN, XBP1
